Paper: PMC12628183
Gene lists read by software from the paper's tables and supplementary files (Rummagene). Names were converted to human gene symbols, whatever the organism studied; row order is not kept.

Column: mmc1.pdf-13-Marker; mmc9.pdf-25-Marker
Genes (5): CD14, CD4, CD8A, FUT4, NCAM1
